Source: Rummagene, which extracts columns of genes from supplementary tables. Genes are given as human symbols even where the study used another organism, and not in the table's order.

Genes (668): IFNG SLC25A6 SMS HTR4 AGTR1 HDAC3 PDE7B TPH1 TACR1 GABRQ CYSLTR2 PNLIP MTNR1A HDAC1 FGFR4 CFTR CHRNA4 NOS3 FGF2 ERBB2 SERPINE1 HTR2A CACNA1G FADS1 HCRTR2 OPRD1 IFNAR2 C5 TRPV1 TUBB1 GABRA3 DDR2 PTGER1 CDK4 FCER1A MAP4 GABRG3 SSTR2 CA1 P2RY2 NR1I2 GABRA4 PDGFRB PPP3R2 CARTPT SLC18A1 HTR1F GAMT CNR1 RARA GSS GABRR1 ACE GANAB PDE4B HPRT1 F10 RAMP1 SNAP25 SQLE GABRG1 SCN3A FKBP1A MAP1A DDC FCGR1A CKM IL1R1 RAF1 MPL ANXA1 HDAC11 CRBN POLE FDPS ADRA1B FSHR KCNA3 PTGER3 FCGR2A TUBB3 SRD5A1 CA2 GHR FLT1 ADRB1 SLC22A6 PDXK SCN4A QPRT DRD4 C4B MMP10 HMGCR NFKB1 HRH3 POLE4 CAMLG GABRA6 KCNQ3 DRD3 ATP6V1B2 PTGFR GABRG2 AVPR2 PSMB9 POLA1 ALOX5 COMT F11 OPRM1 KCNJ1 AKR1C2 CNR2 GABRA2 SMOX KCNN4 MMP3 ADORA2B ABCC2 KIT CACNA1H CACNA1F SLC6A3 APP HDAC8 DRD5 HSD3B2 CCKBR SLC6A1 KCND1 SHMT1 CD44 RRM1 P2RY12 PTGER2 TRHR TBXA2R GAA HDAC4 NR1H4 CPT1A CYP17A1 NNMT GRIN2A PLG SLC12A2 TRPV3 ELANE GABRB2 CA7 FRK MMP27 PRLR TNNC1 IL12B ATP1A1 RARG GCGR TUBD1 FN1 TEK HBA1 CD3D MAOB SLC12A3 KCNA4 PROC RRM2 SRD5A2 PLAU KCNA10 EGF ASIC1 ADORA2A NTSR2 HDAC5 CLCN2 SLC22A8 HTR7 CSF3R PTGS2 ANO1 CHRNA2 RAMP2 MMP16 SLC12A1 PNP ADRB3 TYR IL3RA KCNC1 SCNN1B KCNA6 SYT2 CACNA1S BCHE MMP17 LCK CSF1R ADORA1 SLAMF7 POLE2 IL5 KCNK2 FCGR3A MMP1 F2R GLRB HTR1B ATIC ADRA1A KCNC3 ATP4A REN AOC3 HTR3A HMMR VKORC1L1 TH ITGB7 TUBB4B KCNJ11 PDE3A S1PR1 SDHD MAP2 HTR3B MMP26 SOAT1 ADA FCGR3B SLC12A4 SCN9A ITGB3 NISCH FADS2 SSTR5 KCNK3 THRA SCN4B ALAD PLA2G4A CACNB1 AVPR1A NOXO1 MTOR ADH1B GABRR3 SCNN1A VWF KCNK9 CD2 CHRNA3 NR3C2 PLCL1 RRM2B CAT CYP11B1 VDR MTTP MR1 HTR1A EPOR M6PR CD52 PSMB10 KCNB2 SCN3B PROS1 HCAR3 KCNB1 VKORC1 C3 F5 F9 PTGIS PDE10A SLC6A8 PGR DHFR CD86 ACAA1 F8 ADRB2 HDAC2 MAP2K2 BTK FGFR1 AKR1D1 IMPDH1 DPP4 UGCG ATP2C1 SCN5A CACNA2D1 PLIN3 ABCC8 SCN11A CACNA1B SCN2A SLC22A11 TNFSF11 SLC12A5 GLRA1 CD33 PARP1 PPARD TLR7 MMP20 GABRE ITGA4 VAMP2 GRIN2B CA14 SCNN1G AMY2A F12 GABRA5 KCNMA1 BCR CHRM5 RYR2 IL6 CACNA1I MAOA TUBB NPC1L1 CCL2 ALDH2 PARP3 CD3E FLT4 CD247 JAK1 HTR2C PRKAA1 CYP19A1 PTGIR KCNA5 GRIA1 KCNQ2 XDH TOP2B BRAF SRC GABRB1 C4A KCND2 HTR1D GABRR2 CTLA4 FASN HDAC10 NPR2 IFNGR2 GSR SLC22A12 SCNN1D INSR ESR2 TLR2 CACNA1C FGFR3 FGFR2 NTRK1 TBXAS1 SI ADRA1D FOLH1 GUCY1A2 SLC52A2 HCRTR1 VAMP1 GABRD IL17A HRH2 MMP15 SSTR1 ACHE HTR3D OPRK1 HDAC6 GHRHR DRD1 LIPF DBH PRDX5 GABBR1 CHRNA7 CHRM3 TUBA4A PDE4D HDAC9 PDGFRA CXCR4 FGF1 GRM5 ESRRG JAK2 ESR1 ADK DPEP1 IL6R ADORA3 MTR SCTR CYSLTR1 CHD1 CKB GLRA2 POLB KEAP1 CACNA1D MAPT EPHA2 CYP51A1 PLA2G2A NPR1 CHRNB4 ITGAL GGPS1 GABRA1 MAPK3 NR3C1 S1PR5 EGFR MMUT MAPK1 HTR3C IFNAR1 GART PRKAB1 MS4A2 IL1B GUCY2C RAMP3 SLC25A4 CHRNA10 SMO PPARA SERPINB2 SLC8A1 PARP2 KCNC2 FTH1 JAK3 HDAC7 PDCD1 F3 IL23A PTGS1 DHODH GRIN2C CALY F2 CYP11A1 LHCGR TPMT TLR9 SLC5A2 NOS2 CKMT1B MMP7 CACNB2 TAAR1 KCNA2 AVPR1B ABAT PLA2G6 POLE3 PDE4C SLC18A2 MET CHRM4 SERPINC1 TOP1MT CD80 MC2R CHRNB2 TRPM8 FTL SIGMAR1 ITGA2B IKBKB SCN2B HTR6 MMP8 LPL TYMS ERBB4 MS4A1 CD4 CA4 PCSK9 SCN10A MMP23B CSF2RB ABCC1 PLAUR SIRT5 TXNRD1 HBA2 KCNJ8 EDNRA CA3 MMP13 PAH CACNB4 MMP25 SLCO2B1 CD274 DNMT1 HSD3B1 SLC6A2 AR CCKAR THRB MMP9 KCNH2 PSMB2 ADH1C HRH1 MMP21 GRIN2D DRD2 KLKB1 IL2RG PDE4A CHRM1 TRPA1 SLC7A11 GABBR2 GRIN1 SLC25A5 IMPDH2 CACNB3 MAP2K1 CACNA1A PSMB1 CACNA2D2 TSHR GABRB3 PSMB5 GRIN3A PLA2G1B SCN1A LEPR RXRA TOP1 KCNE1 IL11RA PGF PTGER4 DCK ABCA1 MMP28 RYR1 PSMB8 TNFSF13B KDR PDE7A MMP14 ITGB1 KCNA1 CDK6 TSPO BLVRB PPARG VEGFB FLT3 METAP2 MMP19 VEGFA TUBE1 TPK1 EDNRB CES1 GRIK1 MGAM HTR2B HBB ITGAV TUBA1A IDE ADRA2A TNFRSF8 MAPK11 PLAT ADH1A ADRA2C CASR ALK TPH2 FGA IL2RB FCGR2B HCAR2 TNF MMP12 TOP2A ACE2 KCND3 RPL3 ICAM1 CRHR1 GABRP PDE5A GANC SERPIND1 CKMT1A F7 CSF2RA TPO ODC1 TFPI RARB OXTR CKMT2 CHRM2 HPD MMP2 RXRG C1R CPS1 JUN SCN1B CD3G CACNG1 P2RX4 MTNR1B MMP11 CD19 FCER1G CCND1 KCNA7 KCNQ1 KCNJ12 MMP24 SLC6A4 FXYD2 GLP1R TUBG1 CCR5 IL2RA MME RFK BDKRB2 HTR1E HTR3E GRIN3B RXRB SV2A BCL2 GNRHR C1S RET PTH2R APEX1 IFNGR1 ABL1 BGLAP GLRA3 CPT2 FFAR1 GGCX GLP2R IGF1R
Column: 41598_2024_68565_MOESM1_ESM.xlsx-ST1-Table_S1_Druggable_proteins

Genes (219): MTMR4 PIP4P2 PTPRN2 PTPN3 CTDSP1 ALPP DUSP1 PPEF1 PHOSPHO1 RNGTT PFKFB2 G6PC2 PPM1D STYX PTPRA LPIN3 EPM2A NT5M DUSP5 PPM1N INPP5K INPP5B EYA4 TNS1 PTPN1 EPHX2 PTPMT1 FBP1 DUSP7 CDC25B PTPN20 BPNT1 DUSP26 INPP5A ACP5 MTMR14 DUSP14 MTM1 DUSP9 TPTE SGPP1 NANP PTEN PPP1CC IMPA2 PTPRE PPM1F PSPH PTPRJ PLPP5 PMM1 DUSP22 PTPRF CTDSPL PPM1B ALPI PPP3CC PLPP6 PGAM5 DUSP4 ACP6 PPM1M INPPL1 PPM1A ACP2 PTPRD CTDSPL2 PTPRZ1 PHLPP2 MTMR2 PPP2CA ACP3 PTPN12 PPM1L PPP1CB MTMR1 CDC14B MDP1 PDXP MTMR8 PDP1 PTPN2 PPP6C ENOPH1 OCRL SYNJ1 NT5C PLPP1 SGPP2 PPM1J CDC14A PTPRT ACP1 PTPRN CTDP1 PTPRO INPP1 PTPN22 UBASH3B PFKFB4 DUSP21 CDC25C PXYLP1 NT5C1A DOLPP1 PTPN14 EYA1 DUSP8 PPP3CB DUSP11 TPTE2 PPP2CB PPP5C DUSP2 PGAM1 INPP5E ADPRM BPGM PMM2 PTPN6 DUSP19 CDKN3 FIG4 PPM1K DUSP23 PPEF2 PTPRG NT5C3A PPP1CA PPM1G FBP2 PTPDC1 PPP3CA DUSP3 PGAM4 STYXL1 ACP4 PHLPP1 PLPP7 SSH3 INPP5F PTP4A1 PTPRQ PTPRR MINPP1 LPIN2 DUSP29 PPP4C PHOSPHO2 PHPT1 PTPRK PPM1E INPP5J PFKFB1 ILKAP LPIN1 PTPRH MTMR6 TIGAR PTPN11 PGAM2 DUSP28 PTPN4 MTMR7 DUSP18 PTPN9 PFKFB3 PTPN7 DUSP16 ACP7 PNKP DUSP10 INPP4B G6PC1 PTPN23 PLPP3 SACM1L TNS2 CDC25A ALPL EYA3 DUSP6 SYNJ2 UBLCP1 TIMM50 PTPN5 MTMR3 PPM1H PTPN13 SSU72 DUSP15 PTPN21 PIP4P1 NT5C1B NT5C2 G6PC3 NT5E LHPP PTPN18 PLPP2 PTPRC CTDNEP1 SSH2 PTP4A3 EYA2 IMPA1 INPP5D PTP4A2 PTPRU SSH1 PDP2 PTPRM PTPRS PUDP PLPP4 DUSP12 PTPRB CTDSP2 ALPG
Column: 41598_2024_68565_MOESM1_ESM.xlsx-ST2-Table_S2_Hard-to-drug_phosphatase_proteins

Genes (2333): LMNA KCNAB1 ZFP91 TMEM127 BTG2 OR4C13 PPM1D OCRL CACHD1 ADD2 WDR64 KBTBD11 FLG SNX7 ZFP36L2 CHD8 MED1 PAX3 HSP90AB1 ABI3 ZFR2 RASA1 MBD1 MINAR1 LRRTM4 CASP8 CDKN2C RASGEF1A LRRK2 FAM133A TEP1 EP300 THAP12 FLCN DPP6 IRF7 ITK UCHL5 KMT2C FNBP1 KIF21B NBN GLI1 SYN2 MOS KHSRP TCL1A IPO5 IL6ST MCL1 DNMT3B UNC13C CPAP RICTOR PCDH9 SSX2 TRAK1 FAM171B ZRANB3 SLC7A6OS BRD7 RNF43 CUL9 A1CF AKR1B10 DRD5 SEPTIN5 ABCG8 CHPT1 SYNCRIP PML SULT1B1 ZFP36L1 HMGA1 RB1 GSDME PKD1L2 ADGRB3 VEZF1 ATXN3L TBK1 OR52N1 PAPLN ZNF331 ARHGEF12 LRP2 HIP1 ACTL7B USP8 KIF21A IL2RG ACSM1 DNAH3 JAG1 NRAS PLEC CDHR3 ABCC5 CARD10 RBM39 ATG7 EXOC2 CASZ1 ELMO1 ACSL3 IRS1 DLL1 PNRC1 DST AKT2 PRKCG BRCC3 ESPL1 KIF27 CAMKK2 CDC42BPG IRF6 GPS2 AFM PPP1R3A ITGB7 CHD1 PARP4 RIPK1 SMG6 ADGRV1 IL7R ABL1 H1-3 IKZF3 SLC7A13 RADIL ELL EYS TCHH CNBD1 FOXO3 TOX FCER1A TPX2 H1-2 EIF2AK4 EDAR POLQ BRINP3 FOXE1 RANBP9 DUSP2 PODNL1 TMPRSS13 FBN2 HOXD13 NSMCE2 CSNK2B DAXX ELN CNGA4 CDC25C CFHR2 MED12L KAT6B PIK3AP1 NR4A2 FTCD PTCHD4 GRM3 RRAS MYO18B DUXA HDAC2 F8 CREBBP RTL9 PI4KA NKX3-1 POT1 ZNF677 CHGA SWAP70 PDGFRB NHERF1 GPS1 DDX55 ACTG1 ADAMTS18 BHMT2 SLITRK3 NEDD4 DPY19L3 ZNF830 SOX2 ALB FLT4 TYRP1 FGFR2 WWTR1 ZNF227 RET OR2A1 FEV NAV3 NCOR2 AKAP8 TBR1 USP16 EML4 KRTAP13-3 NRIP1 APC IRX6 KLF2 KLHL6 APOB POLR1G OR10G7 PREX2 TTN EGR2 DMXL1 SORCS2 SH3GL1 GOLGA6L6 HOXA7 STK11 DOCK8 MITF FBXO11 S1PR2 CD70 LMO2 ZNF804B EPHB6 MGMT ITPRID1 NDUFV2 NR1H4 JAK3 PAK5 PDZD2 SLC1A6 RIT2 MLXIPL ATAD2 NBL1 CPQ ZIC1 CYSLTR2 PRKCI INSR FOXM1 TRIM58 AFMID ZIC3 NRXN3 MTMR8 GNAS PTPN11 WAC SPATA18 HEY1 HDAC7 SND1 ARRDC5 ZNF608 VMA12 WDR86 GBE1 TLR9 CDH19 ITLN1 AURKA KMT2B DDX60L IRF2 TAS2R60 TRPA1 FMN2 ASTN1 SAV1 KLHDC4 SMU1 RXFP3 CHD3 KRT15 OR10R2 SYT10 FOXB2 ITCH TBL1XR1 MMS22L TET2 ADRA1A NEB PRKCQ SGK1 MRAS GNPTAB ALDH2 FKBP9 NR3C1 KLHL5 ADAM7 RESF1 ARHGAP35 LSM14A TERT MYBL2 TAF11 KAT6A ABCC9 RTTN SETD2 HSPA4 TSHZ2 PMS2 CD36 SDHD ALOX12 CCDC178 LEPROTL1 NOTCH3 PHLDA1 RPL5 RBPJ GUCY1A2 FPR1 MYO1B FGF2 GNB1 PRKAB2 CYP2E1 DLC1 LYL1 ZNF217 MEN1 ABCA10 NTHL1 HNF4A BCL9 FCSK XPC GPC6 EXT1 TAF1 NCOA1 RUFY1 ZNF638 MB21D2 CLASP2 PRLR COL2A1 PDIA4 FOXR1 MAP3K5 PHIP HIF1A NUP214 UBE2D1 SRCAP PSIP1 LMX1A GIGYF2 SMARCD1 UTP20 ATP6V1B2 SDHA CARS1 TWNK GNA11 PDZRN3 KIF1A PNN MACC1 ZNF429 KRT13 KREMEN1 KNL1 CDKN2AIP ZNF133 PTPRO MRTFA FOLH1 BCOR RBM12 SLC15A1 PIK3C2A GNA13 CLSTN2 MECOM TRHDE SAMHD1 SYNGR2 ELOC LRRN3 GLIS2 FAT4 NXF1 STK31 TLR2 PLXNB2 TBX22 FUS RGL1 PPFIBP1 KIT PRG4 PPP1R9A SIRAL1 SLC9C2 WDCP ERG UBE2A NETO2 RAPGEF5 NF1 CDON GTF2I PHC2 ALPK2 FOXA2 HAVCR1 GRHPR RAB42 CELSR3 CPNE1 SHTN1 ARNT2 SIX1 ERBB2 BMPR1A PALB2 TPM4 TPTE2 STAT4 IGFN1 MST1 ITPKB TLR7 ATP10B WDFY3 DNAH5 TUBA3D SNX25 FOXQ1 JAZF1 POLRMT ARPC1B ESR1 ATP2B3 ZIC4 EED ZNF226 ATIC TNFAIP6 CCDC81 OR2M4 HCN1 MOV10 EPHB1 CPEB3 TMEM132D DSC3 ADCK1 ROS1 RGPD3 PPP2R1A BTG1 SLCO1B1 CSMD1 UNC5D NLRP3 PARD6B RNF213 PXMP4 TYSND1 PLCB4 HTR1E ALKBH6 OBSCN PTPRD USP31 MLH1 CD274 KRTAP20-2 GPR183 CDKN2A PPP3CA CARD11 NRG3 FBLN2 UBR1 SMG1 HERC2 FOXA1 NR4A3 TCF7L2 OR2T33 CYP4F22 CDC50A DACH2 PBX1 KCNA6 TNN TFPT GLRA3 HSP90AA1 ZNF362 POU5F1 CASP3 CEBPA PDS5A ARID2 MRPS21 PRDM2 BCL7A OR4C6 EPPK1 ARID5B BIRC3 JUN PCDH15 ELF4 TNFRSF1B GABRA1 WHR1 PIK3R4 SNX29 PTPRB EZH1 ZNF180 SPTB CABIN1 SMARCB1 G6PC1 RSPH14 ZCCHC12 TCERG1 CFAP45 TLX1 RPS13 BIRC6 CDH18 NMRK2 CSPG4 QKI CHEK2 DDX41 TMEM132B RANBP2 NEBL KCNN3 NUP93 NRXN1 SF1 SPECC1 MAP3K4 JAK2 TNFSF10 KEAP1 SLC6A11 PLCG1 MAP2K2 MAST3 H2AC6 H3-5 SNX31 ANKRD17 SATB2 ECT2L DOCK2 ABCB5 MGAM TENM2 CTNND2 PLXNA3 PDCD1LG2 OR4K1 CD1D STC1 SMARCA1 CDHR2 FZD3 CTNND1 ACD NEURL4 NEK2 ESRRG ADAMTS20 TFDP1 ERBB4 PCSK6 CSH1 AXIN2 SLC38A8 DNAH1 RBMX MET SDC4 MYH11 PRDM16 VWA7 H1-8 ADGRL2 PPARG SERPINA12 MEF2B ZFHX3 MAP3K9 HOXA13 THRAP3 SYNE2 DDX3X IQGAP2 CDH9 LRRC7 COL9A2 BCL6 BTN3A2 ZDBF2 ADAM10 SACS DSG1 IRAG1 SDHAF2 SSX4 OR4L1 HECTD1 EEF2 FXR1 HSPG2 CSF3R CDC27 DNAH2 AHCTF1 ARID3B COL25A1 EIF2AK1 STAT5B CNTN4 LEF1 MAP7 MUC1 SETBP1 DYNC1I1 EXT2 CLTC PHF6 NFKB2 EBF1 GNA12 IFIT3 NAV1 ATG2A TMEM220 TNFRSF10A DACH1 TSC2 SSX1 TDG PCDH17 SIRPB1 KDM2A CARNS1 RP1L1 IGF2 DGCR8 SMURF2 CCNQ CUBN PTCH1 ID3 NCF2 IL4R KCNB2 RPL22 GORASP1 ERF ZNF536 NF2 BRD3 NOTCH2NLC CSMD3 P2RY8 CCNC FGFBP1 RELB HEPACAM2 BPIFB1 MYB TSHR CLCN4 SPN GPAT4 ZNF687 USH2A ETV6 MTOR USP29 RHOH SRSF2 SERPINA1 RGS7 YEATS4 FH RSPO3 HLA-B HK3 SPHKAP PITPNM2 MLLT10 CDC73 ZNF471 CCDC6 ATP8B2 RPS6KA3 CDK13 SIRT4 FAAH2 HEXA DCSTAMP PRKD1 HTRA1 HOXC13 CUX1 KMT2E GMPS TAL1 C3 TP73 APOBEC2 KPNB1 UNC80 PLB1 IRF2BP2 FBXW7 RARA CEP170 IGSF10 TBC1D32 GNAQ GRM8 AJAP1 ING1 CDH1 EYA4 ITGA4 PPP6R2 RMI2 MALRD1 HOXA9 LATS2 MAPK8IP1 HELZ2 ATP2C2 MGA TET1 CSMD2 NR3C2 TLE1 THSD7A SERHL2 RFTN1 IL1A TFRC TMSB4X BCL2L11 ACE MYCBP2 MTUS2 PPARD SLITRK5 FMR1 H2AZ2 EXPH5 WAS CYP2C8 CYP2C9 RASAL1 GOT1 MALT1 RAD21 CUL7 ADAMTS9 IGF2R ATP4A SCAF4 TRO NFE2L2 CNBP SOX5 NUTM1 CCDC88A LRFN5 CHIC2 TSPEAR PORCN EIF4A1 MAGI2 SLC29A2 SCN10A CLCN7 SNED1 STK26 FES EIF4A2 PIM1 HLF WT1 NTN4 OR11L1 LARP4B DNAH9 TRPV6 USP25 FANCC FRMD7 VARS2 AFDN CTCF GOPC NDRG1 SIRPB2 EDNRB LRRIQ1 FHOD1 NBEA H1-4 CTNNA3 STIL KCNA4 KDM1A ZNF595 ZNF770 MAP4K3 ADGRG4 MSI2 DSE PBRM1 LYN ZNF292 ANKRD26 EDC4 USP44 TNFRSF17 MCHR2 GABRB2 NIPBL ADAMTS3 ANK1 NUDT14 KRAS HYDIN PKHD1 NKX2-1 SNX19 PPM1L TKTL2 RNF207 AMPH CBL DBR1 PLCD1 STRN FOXR2 ZRSR2 DIP2C RCAN2 PCDHB6 CHPF2 FAM171A1 POF1B CREB3L4 SDK1 LAMA4 FOXO4 LCE4A TLX3 TRIO FLYWCH1 CYFIP1 ADGRD1 PIK3C3 STK11IP FBXO28 UBR3 CHD6 CDH17 H3C1 PAIP1 KMT2A FHIT SSH1 GLIPR2 XPO1 MDM2 MYO1G CD79A SIN3A CCDC102A MYOCD AMER1 AKAP13 CCR4 NTRK2 HNF1B DYSF SYK OR4C46 CNOT9 MAP3K12 ZMIZ1 DNAJB1 GAS7 MSN FAT2 KIF16B ASTN2 POLD1 UBR5 KIF2B MAP2K7 RHOB CUL1 NLRC5 BCLAF1 SMAD2 CACNA1E SDHB TENT5D HSPA1L CMTR2 TP53INP1 LUZP2 CENPF MYC TBC1D3B CCR7 SNRPA INPP4A FOXP1 LOXHD1 XRN1 ADAMTS6 ALMS1 PRUNE2 RABEP1 SIGLEC8 SAMD9L RO60 ARMH3 DUSP16 SDHC ABCF2 GUSB ZNF521 PWWP2A SET RSBN1L PROKR2 CRTC1 CACNA1D G3BP1 FANK1 CCNI BCL11B ACVR1B ZCCHC8 HYCC2 FLT3 MXRA5 ACOXL SLC4A10 NSMAF OR5L1 PCLO SBDS INO80 GRM1 HGF WNT5B BRCA2 BRPF3 IL13RA1 BRPF1 STX2 PLCE1 ST6GAL2 CLTCL1 OR52E8 ITGAE MEP1A POLG CACNA1H ACAN ZNF765 CEP152 H2AC20 VN1R4 TGFA ERCC3 KRTAP4-5 FIP1L1 EPG5 CHD2 COL5A1 VPS13B OTOP1 CDH11 IGLL5 NCSTN ATRX CSH2 MYT1 PDGFB NRXN2 EPHA5 BABAM1 WDR45 RANBP6 CC2D1A C6orf136 ELK4 INPPL1 COL11A1 KTN1 OR10AG1 NUP210L DIAPH1 TTK NUP133 AREG PRDM9 MAGEA6 FGF5 IMP4 CNTN1 SHROOM3 CXCR4 ERBB3 GATA1 CSDE1 PGAP2 PAG1 PDS5B DCC SLC15A2 CMKLR1 BRIP1 LASP1 UBA2 PTPN12 VXN SYT4 NCAPD3 PAK3 SUFU PRKCB WNT2 H2BC17 NOTCH4 METTL3 CDK12 NDUFB9 PRKCZ SCUBE3 SSB FYB2 NFATC2 TRAF6 INTS12 SERPING1 LATS1 YTHDF2 TCF12 CD74 RAF1 EPHA4 IRF5 ADH1B KNDC1 SDK2 PCBP1 PTK6 MED23 NT5C2 GLYR1 GXYLT1 CEP76 BCL9L CTSS ACO1 NFE2L3 ADAMTS12 OR4K14 FOXL2 ATM SHKBP1 P4HTM BOK JAK1 CCDC63 MSH2 RASGRF2 POU2F2 CNTRL ACTL6B KMT2D BAP1 PFAS ADNP RASGRP2 VMA21 PIK3CD FLT1 ATXN1 MUC16 PRKX ST6GALNAC3 PDE6G PLCH2 FGFR1 TUBA3C ZNF572 APLNR LRRC17 TXNDC8 MAML2 AKT1 CARF ELF3 ANKLE2 NLN ARAF MAFA SMARCE1 CRB1 MKI67 OFD1 SCN11A NAB2 MYBL1 ENTPD6 TEC HVCN1 STIM1 MED13 HMGB1 SPANXN2 RNF20 TXNIP MAX CLIP1 MAGED1 LRRC55 DRC9 SOAT1 SLC2A13 ZNF497 ZBTB5 SHQ1 LRIG1 EIF3A MAP2K1 TRIM48 SCN5A MSR1 DDX5 IL21R DCLRE1C DTNA TSC22D1 AJUBA CRTAM MMP13 TGM1 LCP1 KLF4 VTI1A MDM4 RFC1 PDCD6 ASB15 FLNA ADGRL3 ADAMTSL3 MSH5 PIK3R6 TMTC2 MSH3 DHX58 EP400 TFAP4 PLA2R1 SYNE1 CRNKL1 SMC4 GATA3 DDR2 PRKAR1A LLGL1 ETV4 PEAR1 KLHL8 ATXN3 CALD1 TNRC6A HOXA10 DEK ASXL3 FAM117A SALL4 FANCD2 EPHA2 IRS4 XIRP2 NPM1 COL6A3 WAPL H4C1 DISP2 RAG1 RPN1 DNAH11 IDH1 PLSCR4 ARHGAP32 DDIT3 NLRP5 PACSIN1 LIMK1 ETS1 CHST1 GDF5 DDX6 PARD3 TNC CREB3L2 CUL3 FEN1 H2AC11 COL5A3 BUB1B SOX21 SRRT KIF1B XPA CHCHD7 CCKBR GLI3 OR9A2 EVPL PRKACA OR5B17 TRAF5 TRRAP IRAK4 BTLA TENT5C PATZ1 VILL ARNT PTN ATG13 B4GALT3 NBPF1 CD83 EPRS1 REV3L BCL10 DCTD IL1B EPHA3 AHNAK2 RPS27 OR8K1 PRSS1 TCF7 NFIB BPTF POLE GRIN2D SPTBN5 SALL1 SON EPYC CHD9 NEFH MED12 SLC44A3 DSC1 CYP7B1 PIK3IP1 PLXNA2 TCP11L2 PASD1 NOTCH2NLA PAX8 DSG4 SEPTIN9 MUTYH RNF111 PTPN14 NSD3 ZDHHC4 FOXO1 ADGRA1 PIK3R1 BICRA PTMA EPB41L3 CCNB1IP1 ALK RUMY4 EPHA7 AGBL2 MARK2 PRF1 TAF1L CDC42 ARHGAP4 GPHN EEF1A1 RREB1 TRPM3 PCED1B XBP1 CEP89 OMD VAV1 N4BP1 AKT3 OR1M1 CBLB ULK2 ACKR3 ATR PAX5 WDR24 PTPN2 SOS1 KRT222 FOXK2 ASPM DLEC1 UACA FRMPD2 BTNL3 ITIH1 CCDC28A FUBP1 SKI COL14A1 SIN3B ARHGAP26 PNLIPRP3 CLK3 EZH2 ARHGAP5 CD209 ZAN DNMT3A LRIG3 PKP4 TNFAIP3 CDH23 CAMTA1 ARSD SETDB1 CNTNAP5 BCL2L12 BTK AGTR2 ERC1 OR6K3 MYOM3 ZWILCH DCAF4L2 HORMAD1 TFG UBA6 TRPS1 SAGE1 SFXN4 SKP2 OR4C15 S100A7 SIX2 STAG2 PIK3CG TRPV5 GLT8D2 MLLT6 PAN3 CHST11 LYRM9 TET3 PLXND1 FAM50A USP28 PIK3CB MYO9A ODF4 TBX18 SFPQ CD28 PNPLA7 ADAM2 RFWD3 CIMIP2A CCDC102B NCOR1 PTPDC1 AKAP11 FANCE LTBP2 PLEKHA8 MAP3K13 LUM PCDH11X FANCG MTCP1 LFNG CD200 KDM2B TPM3 MPL SEPTIN6 MICAL2 SMG8 NCAPG2 ADD3 RIMS1 STRADA NALCN TGFBR2 COL1A2 NADK RRAS2 TBC1D12 NUTM2B GPR174 CNTNAP1 CDX4 PEG3 ZNF99 ELAVL3 E2F3 CNTLN DIAPH2 CEP43 ATP10D MTHFR TMPRSS2 TMEM216 BAZ1A MAP3K1 PERM1 CD1B TDRD10 MAPKAPK5 EGFR TP63 RHPN2 CLP1 MEF2C PPP1R15A TGFBR1 GRIK3 PRX TSPYL2 H2BC5 COL6A6 LIMCH1 CREB1 HHAT AGO4 TRIM27 CDK4 MAPK7 MEF2D DUSP9 DDX51 SLC6A15 RAG2 DCTN1 KDR DOCK4 NCAM2 WIPF2 TOP1 PCDH18 MAP2K4 TP53BP1 MYO5A TNFSF8 HIKESHI B2M SMC2 ZNF658 ZNF28 ZNF479 DROSHA TBX3 SHANK2 AMY2B FCGR2B NLRP1 OOSP2 GALNT13 OR8H2 USP9X PIK3C2G MGAT3 LOC102724594 FAT1 ZZEF1 RASSF6 CCND3 TCF3 LRRTM1 HDAC9 COL7A1 FAM135B FCRL4 SRC DLK1 AXIN1 RUNX1T1 SMO SEMA3E ECT2 IKBKB CLIP2 CFAP47 EIF1AX SCN9A SRSF1 CCT8L2 ZNF462 ADAM29 CRLF2 LAMA3 TLE4 CACNA1A BRD8 SMAD3 WDR75 MLH3 MLLT3 SEMA3C IL36A RALGDS SI KDM6A FBXO31 LPP ZMYM2 CLASP1 HSF1 DHX30 LDB1 OR51I2 GABRG1 CYP2A7 LCTL S1PR1 ZBTB7A BRAF ATP2A2 MAGEC3 SOX17 NTRK3 CIMAP1D NMBR OMA1 PDCD2L SHANK1 MAGEC2 TCEA1 NSD2 DNAH14 USP10 DAO RFX6 KIF5B ZFHX4 RASGEF1C KEL PCM1 PASK CNOT1 RPS15 LAMA2 ERCC2 ATF7IP GPAM SLITRK6 TRIM24 HERPUD1 ZBTB7B OTUD7A CTNNB1 RIMS2 LRRC37A3 KCNU1 CCND1 TAB3 SRPX CD79B FANCF RAP1GDS1 SEMG1 ETV5 TTLL5 RAD51B TGFBR3 DNER TFAP2D GOLGA5 PKHD1L1 H2BC12 RPGR RHBG AFF1 CHD4 DMD MYL12A RNF103 TSHZ3 TMEM147 RYR2 IKZF2 ATP10A OR2D2 WDTC1 RHOA SRSF3 OR2A2 LRRIQ3 HOXC11 AHI1 TRPM2 NRG1 BRD4 ALS2CL F5 EXOC8 MRPS31 FLI1 ACVR2B IMPG2 SPRY3 MROH2B IPO7 AZIN1 OR10G9 MAF MPEG1 RHEB ROBO2 AR CFAP54 ABCD1 USP6 HRAS HLA-A ANKRD12 OXA1L TFE3 PIEZO2 UBB ZC3H12A WWP1 MYL12B GPX5 SMC1B ANK3 ZHX2 OR2T4 C2CD4C BRCA1 ZNF804A NID1 TTLL9 AFF2 CX3CR1 LILRB1 BNC2 ITGAV RELN OSMR VHL ARHGEF10L PTGFR LMO1 VANGL1 SEMA5B TGIF1 RGS12 COX6C MYOM2 OR2L13 SH2B3 PIGT BAZ2A SLC39A12 FCRL1 LZTR1 TLR5 RECQL4 CSF1R PPP2R5A C6orf118 XPNPEP2 PIK3C2B ACSM2A TNFRSF14 NIPA2 SOCS1 ZNF668 SLC6A2 CDYL TBP ADGRL1 DTX4 NCOA2 PDYN NONO GPRIN1 PIK3CA KRTAP5-5 EWSR1 BCL3 SPAG17 AQP12A TAP1 SETD1B GRIA3 CELA1 COL3A1 GNA14 PDHB CD163L1 RBM27 MAP2K3 MNX1 ARID1A FSCB SFRP4 GRIN2A GNAI2 DGKA PTGFRN PFKP GPC5 SLC1A3 KIAA1549 HMGA2 AKAP6 RAC1 EI24 TLL1 RNF168 RIOK2 YWHAE KDSR CFAP74 HOXA11 TMCO4 WRN TRIP12 NIN CDH2 NCAPD2 CNTNAP3 MCHR1 SUZ12 ABL2 EPHA1 AKAP9 PTK2 KLF5 HOOK3 UNCX MYH4 TRIM51 FANCA ANK2 OLIG2 LIFR SIRPA TNR TRIM23 BARD1 ASXL1 DUSP7 DTHD1 NKTR MUC17 KNSTRN CCT6B ZMYM3 NGEF GML SLC34A2 MYH9 TIMM17A CSNK1A1 ISX EZR PRRX1 IRF4 MUC4 PCDHB8 TRAF2 PIK3R2 EMG1 ERCC4 CNOT3 CCDC120 GNAT1 IFT140 UGT2B10 SPTBN2 HECW1 XPO4 COL22A1 BMP5 C2CD3 PTK2B RIMBP2 CCNE1 SLC16A4 ADAMTS17 NAT10 NACA BAZ2B APOBEC3B PLAG1 CRACD HUWE1 RPTOR GRIA2 ZEB1 U2AF1 DCAF12L2 PVRIG CDH12 TRIOBP STAT3 SLC26A3 RUNX1 PTEN RYR1 CARD6 GATA2 FZD1 MORC4 ANKRD24 USP5 GABRA6 OR6A2 MAGEC1 CBFB STYK1 NUTM2A ATP5F1B ACVR2A C3orf70 ZNF208 C1QL2 PXDN NCAPH2 CBFA2T3 TPO TCP11 GAL3ST1 SALL3 DENND4B HMCN1 FREM2 LGALS1 MAPK1 JAKMIP2 CREB3L3 EIF3E ZNF831 FRMPD4 MST1R NTRK1 POTED VCAN SPTAN1 NDC80 VCX3B CREB3L1 SRGAP3 TRERF1 POTEC LETM1 SPTBN4 UNC5C COL12A1 OR4A16 H3-3A RIT1 BCORL1 SLC17A5 MAS1L CBLC ZNRF3 NPAP1 LDLRAD1 SPART CEP83 PTPRU EIF2S2 ADAM22 CACNA1C DDX25 WDR12 NUAK1 PRCC AZGP1 ST3GAL6 SPMIP4 TLR4 CDH13 PIK3R5 MLF1 BCR DGKI CTNNA2 CRTC3 PMS1 SELP PLCG2 STAG1 BCL11A SS18L1 DNAAF5 EGR3 HIVEP1 SEMA5A DNMT1 DNAH7 CTDNEP1 KBTBD4 IGF2BP2 EPS15 OR5L2 MKRN3 HTR3C NOTCH1 PDXDC1 CAP2 DDX10 NOXA1 GPRIN2 KLF6 AOX1 CACNA2D1 ACTB MSH6 NCOA4 TACC1 PRPF40B ANPEP KRTAP12-1 ODAM SPTA1 CDHR1 NFAT5 SPOP MN1 CPS1 ANGPT1 BCL2 ARIH1 MYOD1 SBSN CCNB2 BANF2 CNTNAP2 KAT7 SOX9 H2BC9 THBS2 PCSK5 PAX2 PTPN6 CCND2 CHMP2B MRPL18 ETNK1 PCDHB1 HINFP IRF8 PNKD LTBP4 DCAF1 AADACL4 ERBIN FSTL3 RBM10 FOXK1 LTK SMC1A COL1A1 LTA4H CANT1 COXFA4L3 ITPR3 TP53 LRRK1 CDK14 PTPN13 CHST10 CD58 BABAM2 INHBA H1-5 TM4SF18 LRP1 ASL TRAF7 CALCR PRDM1 FBXO32 SMG5 CTNNA1 LHFPL6 COL4A2 HNRNPU ARHGEF10 RFLNA CNKSR1 FMNL3 MUC6 SPHK1 WIF1 MLLT11 FAS NOTCH2 FYN HNF1A NFKBIE GNA15 H2AC7 GRB2 CDH10 ABCA7 LRP1B PCNX4 PPIAL4G SPRR2B RAPGEF1 KCNJ5 GCSAML PGR AHNAK ACSL6 URB2 ZBTB16 HOXD11 MAML3 FSIP1 ASXL2 TLL2 NSD1 CCR5 KDM1B CDK6 KARS1 CREBZF ATF1 SSH3 RSPO2 PTPN1 RXRA DNM2 TRIM37 SLURP1 MACF1 RASSF8 HRNR CHD5 KDM5C SLC38A3 PDAP1 FAM131B CABLES1 OR10A7 N4BP2 CDKN1B TFEB FGFR4 CSNK2A1 PTPN22 CUL4B LPAR4 HES1 UGT2A3 MAGEA1 HSPB8 AFF4 ABLIM2 MIER3 MDC1 MNAT1 TRPM1 DOT1L POU2AF1 TLR6 PDE7B TNF KDM5A DYRK1A KANSL1 IDH2 SPEN ZBTB20 FSTL5 SLIT2 OR5T1 MPO TPR BOC AMOTL1 CIITA IKZF1 TMEM40 PPP6C CIBAR2 STAT6 TRIP11 ELF1 FGF19 DCLK1 FAM47C DEFB115 GPC3 RBMXL3 DCHS1 CBARP ZNF750 IL33R PTPRT MAMSTR ARID1B U2AF2 DPYD ATP1A1 TSC1 CASP9 TP53BP2 TRAF3 NPNT SMAD4 HNRNPK PICALM TG SCAPER CATSPERT SERPINB13 USP13 FAT3 KALRN KRTAP4-3 PDGFRA ANO4 MYCN COL4A1 RBBP6 NEUROG2 PABPC1L BCL2L10 TMTC3 FAM111B PABPC1 PTPRC NUP98 VWF PTPRK DRD3 ELAVL2 IWS1 TRIM33 SORCS1 ZFX ZSWIM3 PHOX2B SF3B1 RELA DIS3 KHDRBS2 TAF15 CFAP70 TEX14 SLC12A6 TUBGCP6 MAP3K21 FANCM CCDC61 LBP MLLT1 TMEM243 SNRK RPL10 FGA LCK DLG3 SMC3 HLA-DRB1 ETV1 CNTN6 TMEM201 ZNF620 PROM1 BRSK1 PHF3 H2BC11 SYNE3 RAD17 MYH2 REL IGF1R ADCY8 CDH24 LAPTM4B CDKN1A ACVR1 MYH7 CELF4 NUMA1 HERC1 METTL14 TAL2 LEMD2 LEMD3 CTIF DAZAP1 CDKN2B ZMYND10 NFKBIA MYCL ADCY1 CDC42BPB SMARCA4 MYD88 EPC1 HPD DNAH12 MAML1 ABI1 ZG16 KLK2 NCOA3 ABCA13 ZEB2 RPS2 TDRD1 EPHA6 LRIG2 MAFB MARK3 SLC45A3 CYLD RAB40A NUDT11 APOL2 FGFR3 OR2W3 USP7 ZNF384 SS18 GPR32 ABCB1 TM9SF1 KCTD8 NOP58 EPAS1 EVC2 LMCD1 ALLC PER1 HNRNPA2B1 SHPRH RBM15 WNK2 LAMC1 SEPTIN12 IFI27 ZNF483 SMG7 PDGFC NRG2 EPHB4 SLC4A5 BAX THBS1 NRK CCNL1 DICER1 CALR AFF3 PAFAH1B2 PIERCE2 HECW2 BLM ASPSCR1 CCER1 SLC6A3 PDSS2 PAX7 WASF3 PROSER1 ASH1L TMPRSS11A CNTN5 PPM1J IL18RAP ERRFI1 DHX9 DDB2 MCMBP KMO ZNF823 WNK1 CHD7 OR2T35 SAMM50 ZNF844
Column: 41598_2024_68565_MOESM1_ESM.xlsx-ST5-Unnamed_4

Paper: PMC11339426 (part 1 of 2)
